Paper: PMC13653042
Source: Rummagene, which extracts columns of genes from supplementary tables. Genes are given as human symbols even where the study used another organism, and not in the table's order.

Column: v1.xml-TABLE_1-Gene_name; v2.xml-TABLE_1-Gene_name
Genes (7): CCND1 GAPDH KDR MMP12 PDGFRB PLAU PLK1
